Paper: PMC3098083
Gene lists read by software from the paper's tables and supplementary files (Rummagene). Names were converted to human gene symbols, whatever the organism studied; row order is not kept.

Column: 1471-2105-11-500.nxml--classes
Caption: The protein data set is made of **1**  List of X-ray solved MMP structures retrieved from the wwPDBMMP-1MMP-8MMP-13MMP-12MMP-3MMP-10MMP-7MMP-9MMP-2MMP-14MMP-16MMP-11
Genes (10): MMP3 MMP14 MMP2 MMP10 MMP13 MMP9 MMP16 MMP7 MMP12 MMP8
